Paper: PMC11889166
Source: Rummagene, which extracts columns of genes from supplementary tables. Genes are given as human symbols even where the study used another organism, and not in the table's order.

Column: 41467_2025_57540_MOESM1_ESM.pdf-8-Unnamed_0; 41467_2025_57540_MOESM4_ESM.xlsx-Fig_S3d-Unnamed_1
Genes (20): CCL5 IL13 IL6 CCL2 IL5 CCL7 IL15 CCL4 IL4 IL27 LIF CXCL1 CXCL5 CXCL2 IL18 CCL3 IL22 CXCL11 IL10 IL17A

Column: 41467_2025_57540_MOESM4_ESM.xlsx-Fig_1f-Unnamed_1; 41467_2025_57540_MOESM4_ESM.xlsx-Fig_1f-Unnamed_6; 41467_2025_57540_MOESM4_ESM.xlsx-Fig_1f-Unnamed_14; 41467_2025_57540_MOESM4_ESM.xlsx-Fig_1f-Unnamed_22
Genes (15): CXCL1 CCL2 TREM1 IL17A IL2 CXCL13 TNF CXCL12 CXCL9 CXCL11 CCL1 CXCL10 IL27 TIMP1 C5

Column: 41467_2025_57540_MOESM4_ESM.xlsx-Fig_1m-Unnamed_1; 41467_2025_57540_MOESM4_ESM.xlsx-Fig_1m-Unnamed_5
Genes (21): CXCL11 IL6 IL10 CCL3 IL22 IL9 CXCL5 IL18 CCL7 IL13 IL4 CCL2 IL5 IL27 CXCL1 IL15 IL17A CCL4 CCL5 LIF CXCL2

Column: 41467_2025_57540_MOESM4_ESM.xlsx-Fig_4g-Unnamed_1
Genes (23): IL22 IL4 CXCL2 CCL4 IL17A LIF IL2 IL9 IL13 CXCL1 IL5 IL31 IL10 CXCL11 IL6 IL15 IL27 CCL2 CCL5 CXCL5 CCL3 IL18 CCL7

Column: 41467_2025_57540_MOESM4_ESM.xlsx-Fig_4g-Unnamed_5
Genes (22): CCL5 IL31 IL27 CCL7 IL6 CCL3 CCL2 IL2 CXCL2 CCL4 IL4 IL10 CXCL5 IL18 IL17A CXCL11 IL9 LIF IL15 IL13 IL5 IL22

Column: 41467_2025_57540_MOESM4_ESM.xlsx-Fig_S2c-Unnamed_1
Genes (5): TIMP1 TNF CXCL12 C5 CXCL13

Column: 41467_2025_57540_MOESM4_ESM.xlsx-Fig_S2d-Unnamed_1; 41467_2025_57540_MOESM4_ESM.xlsx-Fig_S2d-Unnamed_11
Genes (10): CCL1 CXCL10 IL17A CXCL9 IL27 IL2 CCL2 CXCL1 TREM1 CXCL11

Column: 41467_2025_57540_MOESM4_ESM.xlsx-Fig_S3d-Unnamed_5
Genes (19): CCL5 CCL4 IL27 IL6 LIF IL15 CXCL5 IL22 CCL2 CXCL2 IL18 CCL7 CCL3 IL13 IL17A IL5 IL10 IL4 CXCL11
